Source: Rummagene, which extracts columns of genes from supplementary tables. Genes are given as human symbols even where the study used another organism, and not in the table's order.

Genes (96): ABCF1 AP1G2 ATP5F1C BNIP2 CAMP CCPG1 CIAO2A CLNS1A CLSTN1 COMMD3 CORO7 COX17 COX7A2 COX7A2L CRLS1 CXXC1 DCAF11 DEFA1 DEFA1B DEFA3 DENND10 DENND4B EDC4 ELOC EMD FAM110A FBXL5 FBXO46 FHIP2A GABPB2 GANAB GCN1 GLRX GNG10 GPS1 HGS HNRNPUL2 IDH1 IFNGR1 ITPKB KANSL1 KBTBD11 KPNA6 LAMTOR3 LAMTOR5 LDHA LYPLAL1 LYST NRGN ORC6 PARL PBX2 PCMT1 PDPR PIGY PNPT1 POM121C PRDX3 PSMC2 RAB11FIP1 RANGAP1 RASGRP2 RBM14 RPSA SCAP SKIC8 SLC30A9 SLC35A1 SLC44A1 SPG7 SRP9 SRRM2 ST3GAL1 STIP1 SUMO3 SUPT5H TAF7 TLN1 TMBIM4 TMEM14B TMEM170B TMEM69 TMX1 TRANK1 TRIM28 TSSC4 UBA1 UBA52 UBQLN4 UNK UQCRQ VAMP7 VBP1 WASF2 XRCC6 ZNF296
Column: main.nxml--Gene
Caption: DEFA3. The most significantly downregulated genes were HNRNPUL2, RBM14, TMEN69, SCAP and FAM110A (see **Table 2**)  Top differentially expressed probesTop 50 Up-regulated - logFC (q-value)CAMPDEFA1BDEFA3DEFA1C9ORF72CLNS1ASUMO3TMEM170BPSMC2HBXIPPARLIFNGR1GLRXIDH1TCEB1CCPG1LYPLAL1SLC30A9TMBIM4FAM96AFAM45AGNG10C14ORF100COX7A2TAF7MAP2K1IP1CRLS1COX7A2LATP5C1FBXL5UQCRQBNIP2SLC35A1RPSALYSTWDR61SRP9VBP1PCMT1TMX1SLC44A1PRDX3COX17KIAA1600PIGYCOMMD3KBTBD11TMEM14BVAMP7LDHATop 50 Down-regulated - logFC (q-value)RBM14HNRNPUL2GABPB2FAM110ASCAPPNPT1RASGRP2ZC3H5TMEM69CLSTN1GANABDENND4BZNF296KIAA1267CXXC1POM121CRANGAP1STIP1ITPKBCD97HGSSUPT5HUBQLN4SPG7RAB11FIP1TRIM28WDR23GPS1FBXO46TLN1ABCF1ORC6LUBA1SRRM2PDPRXRCC6LBA1GCN1L1C21ORF58EMDST3GAL1TSSC4EDC4CORO7WASF2UBA52NRGNAP1G2KPNA6PBX2

Genes (113): ALDOC AP1S2 BAZ2B CAPZA2 CASP1 CCPG1 CD3E CD46 CD7 CD93 CHD1 CHMP5 CKLF CMTM6 CNEP1R1 CNIH4 COQ10B COQ6 COX7A2 CPSF1 CSF1R CTSZ CXXC5 CYBB DDX59 DENND10 DNAJB2 DPYD DYNLT1 EOMES FASN FCRL2 FEM1C FOXN2 FYN GALC GNG10 IDH1 IFNGR1 IL1B IL2RB ILF3 IRF3 ITPKB KCNJ2 KLHL5 LACTB LAMTOR5 LAT LPAR5 LYST MATK NABP1 NIN NRGN OSBPL7 PDE7A PELI1 PILRB PKNOX1 PNPLA7 PRF1 PRR5 PSTPIP2 PTEN PTGS2 PTPN7 PUF60 PVRIG RAB10 RAB3GAP2 RAB5A RAB8B RAP2C RASAL3 RASGRP2 RETREG2 RNASE2 RNF13 RPA3 SAMD9 SBK1 SERPINB1 SHOC2 SLC25A23 SMARCA4 SPOCK2 SPPL2A SRGN ST3GAL1 STX7 TARDBP TBK1 TENT2 TGFBR3 TMC6 TMEM123 TMEM170B TNFAIP6 TRIM28 TRPV2 TSPAN33 TXN TXNDC17 UBE2E1 UBL7 USP15 USP7 WBP1 WDR13 WDR6 WSB2 ZAP70
Column: mmc4.xls-FEP_PANSS_correlated_probes-Positive_PANSS_subscale_correlated_Probes_FEP
Caption: the positive and negative subscales, we identified 120 and 37 significantly correlated probes respectively (**Supplementary Table 4**)  Supplementary Table 4Full list of PANNS correlated genes and pathways

Genes (29): AHR ALPP ANKRD30B COX6A1 COX6C CTSH EVI5 KBTBD11 N4BP2 NDUFS5 PIP4K2B PPA2 PPP1R15A PRDM1 PRICKLE4 RAX2 RPL11 RPL21 RPL35 RPL4 RPL5 RPL7L1 RPS3 RPS5 RPS6 SKIC8 SLC4A5 SUMO3 TBCA
Column: mmc4.xls-FEP_PANSS_correlated_probes-Negative_PANSS_subscale_correlated_Probes_FEP

Genes (192): AARS1 ACTR10 ADA ADD1 ADGRG1 ADRM1 ALDOC ARAF ARHGDIA ATP6V0A1 ATP6V0C ATXN10 BAG6 BAZ2B BNIP2 BTBD2 CALR CAPZA2 CCL5 CCPG1 CD3E CD46 CD7 CD81 CEPT1 CHD1 CHMP5 CKLF CLIC3 CLK1 CLSTN1 CMTM6 CNEP1R1 CNIH4 CNNM3 CNOT8 COQ10B COQ6 CPSF1 CTBP1 CTDSP1 CXXC1 CXXC5 CYFIP2 DCTN1 DDX24 DDX59 DENND10 DNAJB1 DYNLT1 ECH1 ELP3 EOMES EPN1 ERAL1 ESYT1 ETFRF1 FASN FBH1 FCMR FCRL2 FEM1C FOXN2 FXR2 FYN FZD7 GALC GCA GNG10 GP9 GPS1 HACD4 HEBP2 HIF1A HPRT1 HSH2D HSP90AB1 ICAM2 IDH3G IFRD1 IL1B IL2RB IRF3 ITFG2 ITPKB KCNJ2 KDELR1 KLHL5 KYNU LAMTOR5 LAT LPAR5 LY96 LYST MAP1S MAP4K1 MAP4K4 MAPRE2 MATK MBNL3 MLEC MRPL23 NABP1 NFKBIZ NRGN NUBPL PABPC4 PHF20L1 PILRB PLEKHF1 POLDIP3 PPCS PPM1B PRF1 PRKCH PRKCSH PRPF8 PRR5 PSTPIP2 PTEN PTPN7 PUF60 PVRIG PYGB RAB3GAP2 RALY RANGAP1 RAP2C RASA1 RASAL3 RHOT1 RNF13 RNF40 ROMO1 RPA3 RUNX3 S1PR5 SAMD9 SBF1 SBK1 SCAMP3 SDHAF3 SEC31A SERPINB1 SF3B1 SH3BP1 SHOC2 SIGIRR SIPA1L3 SLAMF6 SLC35A4 SMARCA4 SNAPC1 SNAPC2 SP3 SPPL2A SRP68 ST3GAL1 ST6GAL1 STIP1 STK17B STX7 SUPT5H TANK TARDBP TATDN2 TBK1 TECR TGFBR3 TMC6 TMEM109 TMEM123 TNFAIP6 TRIM28 TRPV2 TSPAN33 TSSC4 TTC38 TXNDC17 UBA52 USP15 USP4 USP5 USP7 VARS1 VPS29 WBP1 WTAP XRCC6 YY1AP1 ZAP70 ZBTB4
Column: mmc4.xls-SCZ_PANSS_correlated_probes-Positive_PANSS_subscale_correlated_Probes_SCZ

Genes (33): AIRE ANKFY1 ATP2B4 BTN3A1 CCL5 CDAN1 CRIP1 DNAJB14 GON4L GZMB KBTBD11 LRRFIP1 LY6E LZTR1 MSL3 NCOA7 OAS2 OCIAD2 PPCS RALGDS RPL21 RPL35 RPL5 RPS13 RPS6 SEMA3E SHROOM4 SIGIRR SLC44A4 STOM TDP1 TNFAIP6 TRIM56
Column: mmc4.xls-SCZ_PANSS_correlated_probes-Negative_PANSS_subscale_correlated_Probes_SCZ

Genes (5): FAM110A HEXB LDHA NAE1 SSR1
Column: mmc4.xls-OP_PANSS_correlated_probes-Positive_PANSS_subscale_correlated_Probes_SCZ

Genes (9): ABI1 CHMP1B CYRIB PELI1 SIAH1 TANK TARDBP TCTA TM2D3
Column: mmc4.xls-OP_PANSS_correlated_probes-Negative_PANSS_subscale_correlated_Probes_SCZ

Paper: PMC6677921
